Gene lists read by software from the paper's tables and supplementary files (Rummagene). Names were converted to human gene symbols, whatever the organism studied; row order is not kept.

Genes (533): ABCC11 ABI3 ACBD4 ACE ACSF2 ACTBL2 ACTN2 ACVRL1 ACY3 ADAMTS17 ADAMTS2 ADAMTS9 ADAP2 ADCY5 ADGRE1 ADGRL2 AGXT AIRE AKAP12 AKAP3 ALDH8A1 ALKBH8 ALPI ALPK3 ALX4 AMBP ANK3 ANKAR ANKRD61 ANTXR2 APOE AQP11 AQP7 ARHGAP4 ARID3C ART1 ART5 ASAP3 ATP6V1B1 ATP6V1C2 ATP8A2 AWAT2 B3GNT7 B4GALT6 BATF2 BEST1 BEST3 BLACAT1 BMF BOC BRD2 BTBD8 C10orf62 C10orf90 C14orf180 C16orf54 C16orf86 C16orf89 C19orf38 C19orf81 C1orf54 C2 C22orf23 C9orf50 CABP7 CACNA1E CACNA1I CACNG4 CAGE1 CALY CARD6 CARF CATIP CATSPERD CCDC102B CCDC148 CCDC152 CCDC33 CCDC81 CCER2 CCL22 CCRL2 CD200R1 CD274 CD300C CD36 CD70 CD79A CDH4 CDK14 CDSN CEACAM7 CENPS CFAP20DC CFAP61 CFAP73 CFAP74 CHADL CHI3L2 CHRD CHRNA7 CHRND CIITA CIMIP5 CKMT1B CLCNKA CLMN CLTRN CNIH3 COL14A1 COL25A1 COL3A1 COL9A2 COMP CORO6 CPA5 CPNE5 CRB2 CREB3L3 CRTAM CSDC2 CT55 CTAGE6 CTF1 CTSW CXCL10 CXCL11 CYP2D7 DAND5 DAPK2 DCN DEGS2 DENND1C DEPP1 DHRS1 DHRS2 DISP3 DMRT1 DNAAF1 DNAAF4 DNAH6 DNAJC28 DOC2B ECEL1 EDN2 EFCAB6 EGR4 ELANE EML5 ENC1 ENTPD2 ENTPD8 EOMES EPHA10 EPHA6 EPO EPS8L3 EREG ERVV-2 ESM1 ESRRB ETNK2 EVPLL F10 F2 FAAH2 FAM177B FAM178B FAP FBXL22 FBXO2 FCER1G FCGBP FERMT1 FGF13 FGF22 FGFBP1 FGFR2 FLRT1 FLT4 FNDC7 FOXD4L6 FOXO6 FOXS1 FRMD6 FRMPD4 FTCD FUT7 FXYD4 GABBR1 GABRR2 GALNTL6 GAS2L2 GATA1 GATA3 GBP2 GBP5 GGT5 GGT7 GIMAP1-GIMAP5 GLDN GLIPR1 GLTPD2 GNAT1 GNRH1 GOLGA6L7 GOLGA7B GP6 GPR162 GPR173 GPR19 GPR37L1 GPR4 GPR68 GPT GSDMA GSDMB GSDMC GSTT2 H2AC4 HAPLN2 HCST HGD HGFAC HLA-DMA HLA-DMB HLA-DRA HMGA2 HNF4A HOXC12 HOXD8 HPN HS3ST3B1 HSD17B2 HSH2D HSPB2 HTR2C HTR7 HUS1B HYKK IFITM1 IFITM10 IGFBP1 IL11RA IL24 IL33 IL34 IL7R INHBE ISM2 ITGA6 ITK JAK2 JCAD JSRP1 KCNH5 KCNIP2 KCNJ4 KCNK4 KCNQ4 KCNS3 KCNU1 KIF27 KIRREL3 KLF1 KLF15 KLRD1 KNDC1 KRT34 KRTAP21-2 KRTAP3-1 LAMC2 LARGE2 LCE3E LCP1 LDHC LEAP2 LEFTY2 LGALS7B LGI4 LGSN LIMD2 LMTK1 LRRC15 LRRC25 LRRC70 LRRC75A LRRK2 LRRN4 LSMEM2 LYNX1 MAB21L4 MAN1C1 MAP7D2 MAST4 MCOLN2 MCTP1 MEIOSIN MFAP3L MFAP5 MICAL2 MLXIPL MMP11 MMP14 MMRN2 MROH2A MROH8 MT4 MTMR7 MUC19 MYH16 MYO1A MZB1 NAV3 NCCRP1 NEUROG2 NFAM1 NFATC4 NIPSNAP3B NKX3-2 NLRP3 NOXA1 NOXO1 NPIPA7 NPL NPM2 NR1H4 NR3C2 NT5E NTF4 NUTM2A ODC1 OIT3 OLFML1 OTOG OTUD7A PACSIN1 PAGE2 PAMR1 PAQR9 PAX8 PCDHB10 PCDHB11 PCK1 PCP2 PDE1A PDZD2 PEX11G PFKFB1 PGCKA1 PI16 PIGR PIK3AP1 PIP5KL1 PKDCC PLA2G3 PLCD1 PLCH1 PLEKHG6 PLXDC1 PMEL POLN POU2AF3 POU4F3 PPDPFL PPP1R14D PRAP1 PRDM16 PRICKLE1 PRKCB PRR5-ARHGAP8 PRRT2 PRSS56 PSAPL1 PSG6 PSG7 PSTPIP1 PTP4A3 RAB11FIP4 RAB26 RAB27B RAB3B RAET1G RASGEF1B RASL11A RASL12 RBM44 RDH16 REN RGS11 RGS16 RGS7 RIMBP3C RIMS2 RIMS3 RIPOR3 ROPN1B ROR1 RORC RPEL1 RPRM RSPH14 RTL1 RUNDC3B SAA2-SAA4 SACK1A SAMD11 SAXO2 SBK1 SCARA5 SCGB1D2 SCUBE1 SDS SELENOP SEMA5B SERPINA4 SERPINC1 SERTAD4 SH2D3C SHC4 SHD SHFL SHH SHISA2 SLC10A5 SLC12A8 SLC16A12 SLC16A14 SLC1A2 SLC25A41 SLC29A4 SLC2A14 SLC2A4 SLC30A3 SLC38A4 SLC39A12 SLC44A4 SLC51B SLC52A3 SLC6A12 SLC7A7 SLC9A3 SLCO2B1 SMIM1 SMIM5 SNCA SNORC SOBP SP8 SPRY4 SRGAP3 ST3GAL6 ST8SIA1 STAP2 STEAP1 STRC SV2B SYNE4 SYNPO2L TAC3 TACR1 TC2N TCIM TFF2 TGFB3 THBS1 TIAM1 TJP3 TLR1 TMC4 TMEM130 TMEM132E TMEM154 TMEM270 TMEM52 TMEM61 TMEM74B TMIE TMT1A TNFSF14 TNIP3 TPSB2 TRHDE TRIM10 TRIM15 TRIM31 TRIM40 TRIM54 TRIM61 TRIM72 TSBP1 TSLP TSPAN6 TTC36 TTC6 TTLL1 TTN TUBB2B TXK UBA7 UBASH3A UCN UGT1A6 UGT1A8 UNC93A UPK1A USH1C USP51 VAV3 VAX2 VIL1 VPREB3 VSTM2A WEE2 WNK4 WNT1 WNT5B WNT6 XDH YPEL1 ZDHHC1 ZDHHC19 ZFP2 ZG16 ZNF223 ZNF365 ZNF433 ZNF575 ZNF585A ZNF608 ZNF711 ZNF763 ZNF805
Column: Supplementary_Data6.xlsx-Table_S6-Unnamed_10

Paper: PMC13376808
